Source: Rummagene, which extracts columns of genes from supplementary tables. Genes are given as human symbols even where the study used another organism, and not in the table's order.

Genes (5): ERBB2, CD33, TNFRSF8, CD19, CD22
Column: ijms-13-16020.nxml--Target
Caption: focus, we have listed them according to their progress and clinical development status (Tables 1–**3**)  Active, planned and ongoing phase III trials of the most developed compoundsHER-2CD30CD33CD22CD19CD25 subunit of IL-2 receptor

Paper: PMC3546676
